Gene lists read by software from the paper's tables and supplementary files (Rummagene). Names were converted to human gene symbols, whatever the organism studied; row order is not kept.

Genes (200): XRCC6, PSMB3, NOP16, RAN, PSMD1, ERH, HNRNPA3, PCNA, PABPC1, MCM7, PA2G4, NME1, U2AF1, BUB3, ORC2, PPIA, YWHAE, DHX15, VBP1, COX5A, RAD23B, SYNCRIP, CTPS1, RUVBL2, VDAC1, CLNS1A, STARD7, CCT3, RPLP0, COPS5, RPS6, LDHA, G3BP1, PSMB2, YWHAQ, SSBP1, CCT2, EEF1B2, PSMA7, SERBP1, SLC25A3, KARS1, EIF2S2, NCBP2, XPOT, LSM2, CDC45, PSMD7, EIF4H, SRM, HNRNPU, H2AZ1, PABPC4, PGK1, AP3S1, NPM1, DEK, SMARCC1, NOP56, HNRNPR, HPRT1, POLD2, CDC20, DUT, UBE2L3, PHB1, RNPS1, PSMC6, RPS3, EIF3J, SNRPD2, EIF4E, HNRNPA1, HSPD1, MRPL23, SNRPD3, PSMA6, UBA2, FBL, TOMM70, CCT7, PSMA1, IMPDH2, ODC1, RSL1D1, RPS5, PHB2, TCP1, SRSF2, TRA2B, HNRNPA2B1, RPL34, SSB, PRPF31, POLE3, MYC, EIF3D, PRDX4, EIF3B, MRPS18B, HDAC2, MCM6, IFRD1, ILF2, CYC1, CCNA2, RRP9, SF3B3, CBX3, SET, GLO1, HDDC2, LSM7, TRIM28, SNRPA1, RPS10, RANBP1, EIF4A1, GNL3, CUL1, KPNB1, DDX18, PPM1G, NDUFAB1, DDX21, RPL14, PCBP1, EIF1AX, FAM120A, KPNA2, PRPS2, HDGF, CCT4, APEX1, NOLC1, RACK1, SNRPB2, CNBP, RRM1, ABCE1, CANX, HSPE1, EPRS1, PRDX3, PSMD8, SNRPD1, CDK2, RPL22, PSMA2, IARS1, SF3A1, EIF4G2, XPO1, TYMS, TARDBP, VDAC3, RPL18, CAD, CSTF2, HNRNPD, PSMD3, NHP2, AIMP2, UBE2E1, TUFM, SNRPG, HSP90AB1, ETF1, GSPT1, PSMC4, CDK4, PSMA4, RFC4, HNRNPC, PSMD14, SNRPA, MAD2L1, CCT5, MCM4, TXNL4A, SRPK1, SRSF7, EXOSC7, C1QBP, GOT2, RPS2, SRSF1, MCM2, MRPL9, PWP1, RPL6, NAP1L1, TFDP1, MCM5, USP1, PTGES3, SRSF3, ACP1, EIF2S1, NCBP1
Column: 41467_2020_17798_MOESM5_ESM.xlsx-Figure_5-Panel_d_List_of_genes_in_each_gene_set

Genes (200): PDHX, POLR2F, SURF1, HADHB, OPA1, UQCRFS1, NDUFA8, MFN2, ETFA, RHOT2, NDUFA3, BDH2, TOMM22, HCCS, TIMM13, HADHA, COX5A, ACADM, NDUFS4, NDUFA7, AFG3L2, UQCRB, ATP5MG, COX7A2, NDUFAB1, NDUFA6, TOMM70, IDH3A, MPC1, MAOB, NDUFB6, ISCU, COX8A, ATP6V1E1, ATP5MF, MDH2, RETSAT, MRPL35, ATP5PF, UQCRQ, MRPS12, UQCRH, IDH3B, SLC25A12, UQCRC2, COX6B1, ETFDH, IDH2, UQCRC1, HSPA9, PHB2, COX11, SDHC, DLAT, ATP5F1A, COX7A2L, COX6C, TIMM8B, MRPL15, CASP7, ATP5F1D, PDHB, COX7B, PDP1, ACAA2, NDUFV1, PDK4, SDHA, ABCB7, PMPCA, ATP5PB, FH, ALDH6A1, POR, NDUFA1, ATP5ME, CYC1, NDUFB5, SDHD, NDUFS8, MRPS15, COX10, NDUFC1, ATP6V1C1, TCIRG1, NDUFA2, GLUD1, PDHA1, ATP5F1E, SUCLG1, ATP1B1, MGST3, OXA1L, HSD17B10, ATP6V1H, ATP6V1G1, BCKDHA, CPT1A, ACAT1, AIFM1, NDUFA9, MRPS22, LDHA, ACADSB, TIMM17A, DECR1, ATP6V0E1, NDUFB8, NDUFB4, SLC25A4, TIMM9, LRPPRC, ACAA1, ATP6V0B, ACADVL, SLC25A3, IDH1, MRPS30, SUCLA2, SDHB, VDAC1, MRPL34, NDUFC2, ATP5F1C, OAT, SUPV3L1, COX4I1, SLC25A11, PRDX3, NDUFS6, GRPEL1, TIMM50, ECH1, ECHS1, ACO2, ATP6AP1, GOT2, ATP6V1F, ISCA1, HTRA2, DLST, NDUFB2, MRPS11, COX6A1, NDUFB1, SLC25A6, ATP5PO, CYB5R3, SLC25A20, MTRF1, NQO2, ALAS1, MRPL11, IMMT, BAX, FDX1, NDUFS1, NDUFA5, ATP6V1D, ATP5MC2, MTX2, GPX4, COX17, COX15, MDH1, NDUFS7, OGDH, NDUFS3, NDUFV2, TIMM10, IDH3G, CS, COXFA4, ATP5PD, NNT, PHYH, DLD, CYCS, ATP5MC1, VDAC2, NDUFS2, NDUFB7, SLC25A5, LDHB, GPI, COX7C, VDAC3, FXN, UQCR11, ATP5MC3, ECI1, NDUFB3, UQCR10, ATP6V0C, COX5B, MTRR, RHOT1, CYB5A, ATP5F1B, ETFB
Column: 41467_2020_17798_MOESM5_ESM.xlsx-Figure_5-Unnamed_1

Genes (200): KLF6, LYN, LY6E, SLC1A2, CCR7, ITGB3, PTAFR, CLEC5A, SLAMF1, EIF2AK2, CD40, OLR1, PDE4B, PTPRE, SEMA4D, C3AR1, GPC3, CCRL2, SERPINE1, SLC7A2, FPR1, IL15RA, MMP14, PLAUR, BTG2, NDP, EDN1, LAMP3, CSF1, ICAM1, CYBB, TNFSF9, TNFSF10, TLR3, CCL24, NFKB1, RGS16, RAF1, PTGER2, CD69, CCL20, KCNMB2, SRI, NOD2, IFNAR1, CCL5, AQP9, ACVR2A, PIK3R5, PROK2, IL10RA, GP1BA, TLR1, P2RX7, PDPN, NMUR1, PVR, TNFSF15, IL1B, ICAM4, ICOSLG, EBI3, MXD1, ATP2B1, ACVR1B, NAMPT, MYC, RELA, P2RX4, SGMS2, CD48, HPN, ATP2C1, IL1A, EMP3, CD70, IL2RB, HAS2, IL1R1, CDKN1A, CXCL9, ITGB8, PSEN1, CMKLR1, LTA, INHBA, SELL, CCL7, GPR132, IL6, IRF7, TNFAIP6, LCK, FZD5, AXL, CXCL6, SCARF1, MARCO, IRF1, RNF144B, CXCR6, GABBR1, SCN1B, HIF1A, CXCL11, HBEGF, OSMR, DCBLD2, ADORA2B, LPAR1, SELENOS, GNA15, ADRM1, MET, TACR1, CALCRL, CCL2, IL18R1, CSF3, LDLR, SLC28A2, LCP2, IL12B, SLC11A2, RTP4, SLC4A4, IL18, BDKRB1, ADM, GPR183, VIP, NPFFR2, IL7R, OPRK1, CD14, TNFRSF1B, KCNA3, IL10, ADGRE1, IL18RAP, RHOG, FFAR2, SLC7A1, LIF, TLR2, APLNR, P2RY2, NFKBIA, IFNGR2, CCL22, RASGRP1, CCL17, TACR3, IRAK2, IL4R, CXCL8, CXCL10, TPBG, MEP1A, BST2, MEFV, IFITM1, HRH1, OSM, MSR1, GNAI3, CD82, KIF1B, SPHK1, PCDH7, ABI1, GCH1, ITGA5, PTGIR, ROS1, KCNJ2, ABCA1, CSF3R, SLC31A1, F3, TIMP1, ATP2A2, TAPBP, RGS1, SLC31A2, EREG, CHST2, CD55, NLRP3, STAB1, RIPK2, BEST1, TNFRSF9, SELE, NMI, PTGER4, AHR, IL15, CX3CL1, C5AR1
Column: 41467_2020_17798_MOESM5_ESM.xlsx-Figure_5-Unnamed_2

Genes (46): DDIT3, HERPUD1, ZBTB7B, INSIG1, EIF2AK3, MBTPS1, BOK, FBXW7, NCK1, ATP2A2, TMCO1, WFS1, ATG10, ERLIN2, PPP1R15A, ATF4, ATF3, SCAP, INSIG2, GSK3B, ATF6, AGR2, TP53, HSP90B1, HSPA5, CALR, ERLIN1, CXCL8, XBP1, EIF2S1, TMEM33, MBTPS2, PPP1R15B, EIF2A, NFE2L2, CCDC47, BCL2L11, CCL2, PTPN1, SELENOS, ARHGEF10L, NCK2, ASNS, ATF6B, IGFBP1, PTPN2
Column: 41467_2020_17798_MOESM5_ESM.xlsx-Figure_5-Unnamed_13

Genes (23): DNAJC1, PDIA4, PDIA5, DNAJB11, HSPA5, ERO1A, PDIA6, CANX, UGGT1, P4HB, DNAJC10, CNPY3, ERP29, UGGT2, HYOU1, ERP44, PDIA3, HSP90B1, DNAJC3, CALR, ERO1B, SERPINH1, SIL1
Column: 41467_2020_17798_MOESM5_ESM.xlsx-Figure_5-Unnamed_14

Paper: PMC7417592
